Source: Rummagene, which extracts columns of genes from supplementary tables. Genes are given as human symbols even where the study used another organism, and not in the table's order.

Genes (12): AR, ARID1A, ARID2, ATM, BRCA2, CDKN2A, MYC, NF1, PIK3CA, PRKDC, TET2, TSC2
Column: 41698_2024_626_MOESM1_ESM.pdf-2-Unnamed_0

Paper: PMC11187132
